Paper: PMC8635800
Source: Rummagene, which extracts columns of genes from supplementary tables. Genes are given as human symbols even where the study used another organism, and not in the table's order.

Column: Table_2.docx-0-Gene
Caption: sec and 61°C for 30 sec. The primers used for qPCR were presented in **Supplementary Table 2**  Click here for additional data file
Genes (8): CD44 FN1 GAPDH IL1A ITGB8 PCDHB8 PROM1 SNX2

Column: Table_3.docx-0-Gene
Caption: J . Then the information of the top 20 accordant DEGs was listed in **Supplementary Table 3**  Click here for additional data file
Genes (19): BMP4 COX11 FGF18 FN1 GNE H4C4 HACD3 ID2 IL1A ITGB8 PCDHB14 PCDHB8 SCD SERPINA1 SNX2 TRIM2 ZNF114 ZNF382 ZSWIM1
